Paper: PMC5785860 (part 3 of 4)
Gene lists read by software from the paper's tables and supplementary files (Rummagene). Names were converted to human gene symbols, whatever the organism studied; row order is not kept.

Column: 12014_2018_9180_MOESM2_ESM.xlsx-Davoli_TSGs_OGs-23Jun2015_HGNC_Symbol
Genes (1876): AADACL3 AAMP ABCA10 ABCA5 ABCB1 ABCB6 ABCC9 ABHD16A ABI1 ABL2 ABRAXAS1 ABTB3 ACADS ACADVL ACBD3 ACBD4 ACIN1 ACKR4 ACOT4 ACSBG2 ACSM2B ACSM3 ACSS3 ACTR6 ACVR1B ACVR2A ACY1 ADAM23 ADAM33 ADAMTS16 ADAMTS19 ADAMTS20 ADGRB1 ADGRB3 ADGRL2 ADGRL3 ADNP ADNP2 ADPGK ADRA1B AFDN AFF2 AFF4 AHCYL2 AHR AICDA AJUBA AK8 AKIP1 AKR1C2 AKT1 ALB ALDH1L2 ALDH8A1 ALDOB ALK ALPL AMBRA1 AMER1 AMOT AMOTL1 AMPD1 AMY2A ANAPC1 ANAPC4 ANGPTL5 ANKDD1A ANKIB1 ANKRD12 ANKRD44 ANKRD46 ANO1 ANO3 ANO4 ANXA6 ANXA7 AOAH AP1G2 AP4E1 AP4M1 APC APEX1 API5 APPBP2 APPL2 AQP2 AR ARAF ARAP2 ARAP3 ARF4 ARFGAP3 ARHGAP12 ARHGAP26 ARHGAP27 ARHGAP29 ARHGAP33 ARHGAP35 ARHGAP5 ARHGEF25 ARHGEF33 ARHGEF6 ARID1A ARID1B ARID2 ARID4B ARID5B ARL15 ARL6IP4 ARPP21 ARRDC3 ARVCF ASAP1 ASB11 ASB2 ASB5 ASCC3 ASH1L ASTN1 ASXL1 ASXL2 ATAD1 ATAD2 ATF7IP ATG14 ATG16L1 ATG5 ATM ATP11C ATP12A ATP1A2 ATP1A4 ATP4A ATP5F1B ATP6V0A4 ATP8B4 ATP9A ATP9B ATPSCKMT ATR ATRNL1 ATRX ATXN2 AVL9 AVPR1B AXIN1 B2M B3GALNT1 B3GALT2 B3GNT5 BABAM2 BAG6 BAMBI BAP1 BATF3 BAX BAZ2B BCL10 BCL2 BCL2L11 BCL7A BCL7C BCL9 BCLAF1 BCOR BCORL1 BEND5 BHLHE23 BICRA BIN2 BIRC6 BLMH BLTP3B BLZF1 BMERB1 BMF BMP5 BMPR2 BNC2 BORCS8-MEF2B BRAF BRCA1 BRCA2 BRCC3 BRD7 BRMS1 BRSK1 BRWD1 BRWD3 BTAF1 BTBD7 BTG3 BTN3A2 BZW2 C10orf88 C14orf93 C16orf86 C1QA C1orf53 C2CD5 C8orf33 C8orf34 CABYR CACHD1 CACNA1D CACNA1E CACNA1H CACNB2 CACNB4 CACNG3 CACUL1 CADPS CAMK1 CAMTA2 CAPN2 CAPN3 CAPN5 CAPRIN2 CAPSL CARM1 CARMIL2 CASC3 CASK CASP8 CAST CASZ1 CATSPERB CBFB CBLL1 CBLN3 CBLN4 CCAR1 CCAR2 CCBE1 CCDC120 CCDC15 CCDC171 CCDC18 CCDC30 CCDC38 CCDC39 CCDC60 CCDC88A CCDC92 CCDC9B CCL8 CCND3 CCNJ CCNQ CCPG1 CCT2 CD163 CD1A CD1D CD226 CD300A CD58 CD5L CD84 CDC25A CDC27 CDC50A CDC7 CDC73 CDCA4 CDCA7L CDH1 CDH10 CDH11 CDH12 CDH2 CDH24 CDH4 CDH7 CDK12 CDK17 CDKL3 CDKN1A CDKN1B CDKN2A CDKN2C CEACAM3 CEACAM5 CEBPA CEL CEP128 CEP135 CEP162 CEP290 CERK CERS3 CFAP20 CFAP36 CFAP418 CFAP47 CFAP70 CFHR4 CFI CHCHD4 CHD2 CHD3 CHD4 CHD8 CHD9 CHERP CHLSN CHPF2 CHRD CHRDL1 CHRNA4 CHRNB2 CHST11 CIC CIZ1 CKMT1A CLASP2 CLCN1 CLCN5 CLDN10 CLEC18C CLEC4C CLEC4M CLGN CLSPN CLYBL CMAS CMPK1 CMTR2 CNBD1 CNGA2 CNIH1 CNOT1 CNOT3 CNOT6 CNPY1 CNTLN CNTN5 CNTN6 COL11A1 COL12A1 COL14A1 COL1A2 COL21A1 COL22A1 COL3A1 COL4A1 COL4A2 COL5A1 COL5A2 COL8A2 COL9A1 COL9A2 COMMD4 COPB1 COPG2 COPS4 COQ9 CORO2B CPA6 CPB1 CPEB2 CPEB4 CPLX3 CPLX4 CPS1 CPSF6 CPXM2 CR1 CREBBP CRIM1 CRISPLD1 CSDE1 CSMD1 CSMD3 CSNK1E CSNK1G1 CSNK2A1 CTCF CTCFL CTDNEP1 CTH CTNNA1 CTNNB1 CTNND1 CTSF CTSK CUL1 CUL2 CUL3 CUX1 CXCL5 CXXC5 CXorf58 CYBRD1 CYLD CYP8B1 DAAM1 DACH1 DALRD3 DAO DAZAP1 DCC DCHS1 DCLK1 DCN DCT DCX DDO DDX3X DDX4 DDX5 DEFB113 DEFB114 DEFB115 DEFB123 DENND3 DENND4A DENND4C DENND6A DEPDC5 DGKI DHCR7 DHTKD1 DHX15 DHX36 DIAPH2 DICER1 DIP2C DIRAS2 DKK2 DLG1 DLG2 DMWD DMXL2 DNAH8 DNAJB13 DNAJB5 DNAJC1 DNAJC11 DNAJC24 DNER DNM1L DNMT3A DOCK11 DOCK6 DOK5 DOK6 DOP1A DPY19L4 DPYD DPYS DRC4 DRP2 DSPP DST DTX1 DUSP14 DUSP16 DYNC1I1 DYNC1LI2 DYRK1A DYRK2 E2F1 E2F5 E2F8 EBF2 EBPL EEF1A1 EEF1B2 EFNA4 EGFL6 EGFR EID3 EIF1AX EIF2AK3 EIF2S2 EIF3J EIF4ENIF1 EIF5A2 ELF1 ELF3 ELMO1 ELOA EME1 EMG1 EML3 EML4 EML5 ENAH ENO2 ENOX1 ENOX2 EOMES EP300 EPB41L4A EPG5 EPHA2 EPHA3 EPHA4 EPHA5 EPHA6 EPHA7 EPHB1 EPX ERAS ERBB2 ERBB3 ERBB4 ERBIN ERC2 ERCC3 ERO1B ERRFI1 ESRP1 ETV1 ETV3 ETV6 EXO5 EXOC1 EXOC3L2 EYA2 EYA4 EZH2 FAM135A FAM153A FAM180A FAM184A FAM222B FAM53C FAM8A1 FANCM FAS FAT1 FAT4 FBLN2 FBN2 FBXL17 FBXL19 FBXL3 FBXO22 FBXO34 FBXW11 FBXW7 FEZ2 FGB FGD6 FGFBP1 FGFR2 FGFR3 FHIP1B FHL3 FIBP FIP1L1 FLRT2 FLT3 FMNL3 FN1 FN3KRP FNBP1L FOSL2 FOXA1 FOXE3 FOXK1 FOXQ1 FREY1 FRMD7 FSIP2 FUBP1 FUBP3 FUNDC1 FUT3 FXR1 FZD6 G3BP2 GABRA1 GABRA2 GABRA3 GABRA4 GABRA5 GABRA6 GABRB1 GABRG1 GABRG2 GABRR2 GALNT17 GALNT7 GALR3 GAPVD1 GATA2 GATA3 GBE1 GBP5 GCC2 GDF11 GDPD3 GEN1 GFER GFI1B GGA2 GGCT GGNBP2 GGTLC1 GH2 GIGYF2 GJA1 GJB1 GJB3 GJC3 GK2 GLRA2 GLRA3 GLT8D1 GNA13 GNA15 GNAS GNB4 GNG2 GNG3 GNG4 GNPTAB GOLIM4 GOT2 GPATCH2 GPATCH8 GPC6 GPM6A GPR107 GPR137B GPR141 GPR174 GPR88 GPRASP1 GPS2 GPSM2 GRIA2 GRIA3 GRID1 GRID2 GRIK3 GRK3 GRM1 GRM5 GRPEL2 GRXCR1 GRXCR2 GSE1 GSK3B GSTO2 GTF2E1 GTF2I GTF3C6 GTPBP1 GUSB H2AC1 H2BC18 H3C2 HARS2 HAS2 HAUS6 HAUS8 HBEGF HBS1L HCRTR2 HDAC2 HDAC3 HDIP1 HECA HECTD1 HECW2 HEPACAM HEPACAM2 HERC1 HERC4 HESX1 HGF HHIP HIGD2A HK2 HLA-A HLA-B HLA-DRA HLA-DRB1 HLCS HLF HMBOX1 HMCN1 HNF1A HNRNPD HNRNPDL HNRNPUL2 HOOK3 HOXD9 HPCAL4 HPR HPRT1 HPS1 HPS3 HPSE2 HRAS HS3ST2 HS3ST5 HS3ST6 HS6ST1 HSP90AB1 HTR1E HTR3B HTRA3 IAH1 ID3 IDH1 IDH2 IFITM1 IFNA10 IFNGR1 IFNGR2 IFT172 IGF2BP1 IGFN1 IGSF1 IHO1 IK IKZF5 IL17B IL21 IL25 IL32 IL36G IL5RA ING1 ING5 INHBA INO80 INO80E INPP4A INPP4B INPPL1 INTS13 INTS4 INTS7 INTS8 IQCF2 IREB2 IRF2 IRF2BP1 IRF2BP2 IRF6 ISY1 ITFG1 ITFG2 ITIH5 ITK ITM2C ITPR2 ITSN1 IVNS1ABP IWS1 JAK1 JAKMIP2 JAM2 JMJD1C JOSD1 JUN KALRN KANSL1 KANSL1L KAT2B KAT6A KAT6B KAT8 KBTBD4 KBTBD7 KCMF1 KCNA10 KCND3 KCNIP2 KCNIP4 KCNJ5 KCNJ9 KCNMB2 KCNMB4 KCNN2 KCNQ2 KCNQ5 KCNS2 KCNT2 KCNV1 KCTD11 KCTD16 KDELR3 KDM3A KDM3B KDM5C KDM6A KEAP1 KHDC4 KHSRP KIF16B KIF1B KIF20B KIF23 KIF25 KIF5A KIRREL1 KIT KLF4 KLHDC8B KLHL14 KLHL17 KLHL4 KLHL5 KLHL8 KLK2 KLK6 KLK8 KLRC2 KLRG1 KMT2A KMT2B KMT2C KMT2D KMT2E KMT5B KPLCE KPNA1 KPNA4 KRAS KRT13 KRT15 KRT222 KRT84 KRTAP1-3 KRTAP12-4 KRTAP19-1 KRTAP19-2 KRTAP20-2 KRTAP4-11 KRTAP4-5 KRTAP4-6 KRTAP4-7 KRTAP5-5 KRTAP9-8 LACTB LAMA2 LAMTOR4 LANCL3 LARP1 LARP4B LARP7 LAT2 LCE2D LCE5A LCN2 LCP1 LCTL LDB1 LELP1 LEMD2 LETM2 LGALS3BP LHCGR LHFPL1 LIMCH1 LIN28B LIN9 LINGO2 LMBRD2 LNX2 LONRF2 LPA LPAR1 LPAR3 LPAR4 LRBA LRCH1 LRCH2 LRFN4 LRIG3 LRP12 LRP2 LRP6 LRPPRC LSM11 LUC7L2 LUC7L3 LUM LY6D LY96 LZTR1 MAGED1 MAGEE2 MAGI2 MALT1 MANEA MANSC1 MAP2K1 MAP2K4 MAP2K7 MAP3K1 MAP3K13 MAP3K4 MAP4K3 MAP4K4 MAP4K5 MAP7D1 MAP7D2 MAPK1 MAPK8 MAPK8IP2 MARCHF11 MARCHF8 MARCKSL1 MARCO MARF1 MARK2 MARK3 MAST2 MAX MAZ MB21D2 MBD1 MBD6 MBNL1 MBOAT2 MCM7 MCPH1 MCRS1 MCUR1 MDFIC MDGA1 MDGA2 MECOM MED1 MED12 MED23 MED6 MEDAG MEF2B MEF2C MEN1 METTL1 METTL14 METTL3 MFAP1 MFAP5 MFF MFGE8 MFRP MFSD8 MGA MGAT2 MGAT4C MGAT5 MGST1 MIB1 MICAL1 MICU3 MIPEP MKI67 MKRN1 MLANA MLEC MLF1 MLH1 MLLT10 MLLT11 MMAA MME MMP10 MOAP1 MORC4 MPZ MR1 MRPL24 MRPL32 MRPL49 MRPS31 MRS2 MRTFA MRTFB MS4A8 MSH2 MSH3 MSL3 MSX1 MT1G MTFR1L MTO1 MTOR MTRES1 MTX1 MUC20 MXRA8 MYB MYBL1 MYC MYCN MYD88 MYEF2 MYF5 MYF6 MYG1 MYH10 MYH2 MYH6 MYO1B MYO1D MYO1E MYO3A MYO6 MYOT NAA15 NAA25 NAALADL2 NALCN NAMPT NAPSA NAV3 NBPF1 NBPF10 NBPF9 NCAPH2 NCF1 NCOA2 NCOR1 NCOR2 NDFIP1 NDUFA8 NDUFA9 NDUFC2 NDUFS5 NECAB1 NEDD9 NEK9 NELL1 NELL2 NENF NETO1 NEUROD2 NEUROD6 NEXN NF1 NF2 NFASC NFATC4 NFE2 NFE2L2 NFE2L3 NFIA NFKB2 NICN1 NIPA2 NIPBL NIPSNAP2 NIT1 NKAIN4 NKX6-1 NLRC5 NMD3 NME5 NNMT NOL4 NOTCH1 NOTCH2 NOTCH3 NPM1 NR3C1 NR4A2 NR6A1 NRAP NRAS NRBP2 NRF1 NRG3 NRIP1 NRK NRP2 NRXN2 NSD1 NSFL1C NSG2 NSMCE1 NT5C3A NTN4 NTNG1 NTRK2 NUBP2 NUCKS1 NUDT1 NUDT15 NUDT19 NUF2 NUFIP1 NUP205 NUP98 NUTM2F OARD1 OBI1 OBSL1 OCIAD2 ODF1 ODF4 OLFM3 ONECUT1 OOEP OPRM1 OR2K2 OR2T35 OR4F5 OR4M2 OR52W1 OR5AC2 OR5I1 OR5M3 OR7C1 OR9A2 OSBPL6 OSTN OTUD7A OVOL2 OXCT2 OXR1 P2RY8 P3H3 PABPC3 PADI2 PAFAH1B2 PALM2AKAP2 PAN3 PANK3 PAPSS1 PAQR3 PARD3B PARP2 PAWR PAX1 PAX2 PAX3 PBRM1 PCBP1 PCBP2 PCBP4 PCCA PCDH18 PCDH19 PCDH7 PCMTD1 PCNX1 PDE10A PDE1B PDE3B PDE4C PDE6A PDE7B PDGFRA PDHA1 PDHA2 PDS5B PDYN PER1 PEX1 PEX2 PGAP2 PGM5 PGS1 PHACTR4 PHAF1 PHC3 PHEX PHF14 PHF20L1 PHF6 PHGDH PHIP PI3 PIGB PIGH PIK3CA PIK3CB PIK3R1 PIK3R3 PIK3R5 PIM2 PIP4P2 PKD2 PKN2 PKP4 PLA2G15 PLAAT1 PLCB3 PLCG1 PLCH2 PLCL1 PLEKHA6 PLEKHM3 PLK1 PLK2 PLN PLXNA2 PLXNA4 PNISR PNOC POFUT4 POGLUT1 POGZ POLA2 POLD3 POLDIP3 POLE POLE2 POLM POLR2A POLR2B POLR2C POSTN POTEG POU4F2 POU4F3 PPFIA2 PPFIA4 PPM1D PPM1E PPP1R12B PPP1R13B PPP1R1B PPP1R21 PPP1R3C PPP1R3D PPP1R9A PPP2CB PPP2R1A PPP2R3B PPP2R5C PPP3CC PPP4R1 PPP6C PPP6R1 PPT1 PPT2 PRAMEF11 PRB3 PRDM5 PRDX1 PRDX3 PREX2 PRIM1 PRKAG3 PRKAR1A PRKCD PRKCE PRKCI PRKRA PRMT2IP PRPF38B PRPF40A PRPF8 PRPH2 PRRC2C PRRX1 PRSS35 PSCA PSIP1 PSKH1 PSMA3 PSMA7 PSMC3IP PSMC4 PSMC5 PSMD6 PSPH PSTPIP1 PTCH1 PTEN PTER PTN PTPDC1 PTPN11 PTPN12 PTPN3 PTPRA PTPRF PTPRK PTPRM PTPRU PUM2 PURB PUS7 PXK PXMP2 PYCARD PYGO2 QSER1 QTRT2 R3HCC1L RAB13 RAB29 RAB3GAP1 RAB3IP RABL6 RAC1 RAD21 RAD9B RAF1 RALGAPA1 RALYL RANBP3L RAP1B RAPGEF6 RASA1 RASA2 RASAL2 RASGRF2 RASGRP3 RASSF7 RAVER1 RB1 RBBP6 RBBP7 RBFOX2 RBL2 RBM10 RBM15 RBM15B RBM26 RBM27 RBM39 RBM42 RBM46 RBM47 RBM5 RBMX RBPJL RC3H2 RCC1 RCOR1 RCOR2 RECK RECQL REG1A RELN RERE REXO2 RFX7 RGPD3 RGPD4 RGS12 RGS22 RGS7 RHBDL3 RHOA RHOXF2 RIC3 RIC8B RIDA RIMS1 RIMS2 RIMS3 RIT1 RMDN3 RNASEH2B RNF103 RNF111 RNF141 RNF148 RNF2 RNF217 RNF220 RNF43 RNF5 RNMT ROBO2 RPIA RPL18 RPL22 RPL39 RPL5 RPS6KA3 RPS6KB1 RPTN RRAD RRAS2 RSPO2 RSRC1 RSRC2 RTF1 RTF2 RTL6 RTN3 RTN4IP1 RTP1 RUFY2 RUNDC1 RUNX1 RUNX1T1 RXRB RXRG RYR2 S100A8 SAMD14 SAMD4A SAMHD1 SAMSN1 SAP30 SATB2 SAV1 SAXO2 SBNO1 SCAF1 SCAF11 SCAF4 SCAF8 SCCPDH SCHIP1 SCN10A SCN3A SCN5A SCRN3 SCUBE3 SDC4 SDHA SDK1 SEC22A SEC63 SECISBP2L SEL1L SELP SEMA3A SEMG2 SENP3 SENP6 SENP7 SENP8 SEPTIN14 SESTD1 SETD2 SETD4 SETDB1 SETDB2 SEZ6L SF1 SF3B1 SFMBT2 SFPQ SFRP4 SGCG SGMS2 SGSM1 SH3BGRL2 SH3GL3 SH3GLB2 SH3PXD2A SHANK1 SHB SHPRH SIAH2 SIK3 SIN3A SIPA1L1 SIX6 SKAP2 SLAMF1 SLBP SLC10A3 SLC12A2 SLC16A10 SLC23A2 SLC25A13 SLC25A51 SLC26A3 SLC26A7 SLC30A1 SLC30A9 SLC35B2 SLC35F1 SLC35G3 SLC49A4 SLC4A4 SLC4A7 SLC5A8 SLC6A14 SLC7A13 SLC8A1 SLC9A1 SLC9A9 SLK SLTM SMAD2 SMAD4 SMAD7 SMAP1 SMARCA1 SMARCA2 SMARCA4 SMARCB1 SMARCD2 SMC1A SMC4 SMG1 SMG8 SMO SMOC2 SMURF2 SNAP25 SNAP29 SNAP91 SNAPC1 SNRPN SNTG1 SOCS2 SOCS5 SORCS1 SORD SOS1 SOX17 SOX21 SOX5 SOX6 SOX9 SP3 SPACA3 SPAG11A SPAG4 SPARC SPATA17 SPATA6 SPATS2 SPCS1 SPDYE5 SPEN SPO11 SPOP SPPL3 SPRED1 SPRED2 SPSB2 SPTA1 SPTAN1 SPTY2D1 SRC SRL SRP19 SRP72 SRPX2 SRSF1 SRSF11 ST6GAL2 ST8SIA6 STAC STAG1 STAG2 STAT3 STAU2 STEAP1B STIL STIP1 STK11 STK16 STK32B STK38 STK4 STOML2 STRIP2 STX3 STX5 STX7 STXBP1 STXBP2 STXBP5 STXBP5L STXBP6 SUCNR1 SUFU SULT1C3 SULT1C4 SUPT16H SUPT6H SUZ12 SWAP70 SYCP2 SYNPO2L SYPL2 TAB3 TACR1 TAF1 TAF15 TAF1B TAF1L TAF3 TAF4 TAFA1 TAOK1 TBC1D10C TBC1D19 TBC1D3 TBKBP1 TBL1XR1 TBR1 TBX15 TBX18 TBX3 TCAF2 TCEA2 TCERG1 TCF12 TCF4 TCF7 TCF7L2 TCHP TEAD1 TECTB TEK TEKTL1 TENM4 TENT2 TENT5C TENT5D TES TESMIN TET2 TEX11 TEX26 TFAM TFDP2 TFG TGFA TGFBR2 TGIF1 THRA THRAP3 THUMPD3 TIGD4 TIGD7 TINAG TJP2 TKTL1 TKTL2 TLCD3B TLL1 TLL2 TLR9 TM2D3 TM9SF3 TMCO2 TMED10 TMEM106A TMEM11 TMEM117 TMEM121B TMEM131 TMEM151B TMEM165 TMEM267 TMEM38A TMEM63A TMEM70 TMPO TMPRSS4 TMTC2 TMTC3 TNFRSF10C TNFRSF18 TNFRSF19 TNFSF12 TNIK TNNI3K TNPO1 TNRC18 TNRC6A TNRC6B TOB1 TOGARAM1 TOP1 TOP2B TOR1A TOR1AIP1 TOX TP53 TP53BP1 TPK1 TPST2 TPX2 TRA2B TRAF3 TRAPPC8 TRDN TREH TRIM23 TRIM41 TRIM48 TRIM59 TRIM67 TRIM72 TRIO TRIP12 TRIP13 TRPC4 TRPC5 TRPC6 TRPM7 TRPS1 TRPV5 TSC2 TSC22D2 TSG101 TSGA10 TSPYL2 TTK TTPAL TTYH1 TUBA1B TUBB8 TUSC3 TWF2 TXNL1 TXNRD1 TYRP1 U2AF1 UBE2QL1 UBE2T UBL3 UBN2 UBQLN2 UBR5 UBXN2B UGP2 UGT2A2 UGT8 UNC13C UNCX UPF2 UPF3B USP15 USP25 USP26 USP28 USP29 USP32 USP6 USP9X UTP4 UTY UVRAG VAMP1 VANGL2 VAV1 VEGFB VHL VIM VPS13A VPS50 VSTM2A WAC WBP1 WBP4 WDR17 WDR33 WDR47 WDR7 WHR1 WIPF1 WIPI1 WNT1 WNT11 WNT16 WT1 WWC1 WWC2 WWP1 XKR6 XPOT XPR1 XYLT1 YBX2 YEATS4 YIPF4 YLPM1 YPEL2 YTHDC1 YWHAE ZBTB11 ZBTB18 ZBTB20 ZBTB24 ZBTB37 ZBTB44 ZBTB7A ZBTB7C ZC3H13 ZC3H18 ZDHHC13 ZEB1 ZFHX3 ZFHX4 ZFP14 ZFP2 ZFP36L1 ZFP36L2 ZFR ZFX ZFY ZFYVE9 ZIM3 ZKSCAN7 ZMAT1 ZMPSTE24 ZMYM2 ZMYM3 ZMYM4 ZMYM5 ZMYM6 ZNF101 ZNF117 ZNF12 ZNF136 ZNF142 ZNF146 ZNF160 ZNF180 ZNF181 ZNF208 ZNF222 ZNF225 ZNF234 ZNF263 ZNF266 ZNF292 ZNF302 ZNF318 ZNF319 ZNF32 ZNF326 ZNF333 ZNF367 ZNF395 ZNF442 ZNF451 ZNF454 ZNF471 ZNF479 ZNF485 ZNF488 ZNF492 ZNF521 ZNF528 ZNF559 ZNF561 ZNF563 ZNF568 ZNF583 ZNF600 ZNF608 ZNF654 ZNF658 ZNF665 ZNF676 ZNF678 ZNF687 ZNF697 ZNF717 ZNF732 ZNF750 ZNF76 ZNF763 ZNF768 ZNF774 ZNF780A ZNF799 ZNF823 ZNF836 ZNF844 ZNF845 ZNF878 ZNF91 ZNRF2 ZNRF3 ZPBP ZSWIM8

Column: 12014_2018_9180_MOESM2_ESM.xlsx-Futreal_Cancer_Gene_Census-Cancer_Gene_Census_website_cancer_sanger_ac_uk_census_22Jun2015_Gene_Symbol
Genes (551): ABI1 ABL1 ABL2 ACKR3 ACSL3 ACSL6 ACVR1 AFDN AFF1 AFF3 AKAP9 AKT1 AKT2 ALDH2 ALK AMER1 APC ARHGAP26 ARHGEF12 ARID1A ARID1B ARID2 ARNT ASPSCR1 ASXL1 ATF1 ATIC ATM ATP1A1 ATP2B3 ATR ATRX AXIN1 AXIN2 BAP1 BCL10 BCL11A BCL11B BCL2 BCL3 BCL6 BCL7A BCL9 BCOR BCR BIRC3 BLM BMPR1A BRAF BRCA1 BRCA2 BRD3 BRD4 BRIP1 BTG1 BUB1B CACNA1D CALR CAMTA1 CANT1 CARD11 CARS1 CASP8 CBFA2T3 CBFB CBL CBLB CBLC CCDC6 CCNB1IP1 CCND1 CCND2 CCND3 CCNE1 CD274 CD74 CD79A CD79B CDC73 CDH1 CDH11 CDK12 CDK4 CDK6 CDKN1B CDKN2A CDKN2C CDX2 CEBPA CEP43 CEP89 CHCHD7 CHEK2 CHIC2 CHN1 CIC CIITA CLIP1 CLP1 CLTC CLTCL1 CNBP CNOT3 COL1A1 COL2A1 COX6C CREB1 CREB3L1 CREB3L2 CREBBP CRLF2 CRTC1 CRTC3 CSF3R CTNNB1 CUX1 CYLD DAXX DCTN1 DDB2 DDIT3 DDX10 DDX5 DDX6 DEK DICER1 DNM2 DNMT3A DUX4 EBF1 ECT2L EGFR EIF3E EIF4A2 ELF4 ELK4 ELL ELN EML4 EP300 EPS15 ERBB2 ERC1 ERCC2 ERCC3 ERCC4 ERCC5 ERG ETNK1 ETV1 ETV4 ETV5 ETV6 EWSR1 EXT1 EXT2 EZH2 EZR FAM131B FANCA FANCC FANCD2 FANCE FANCF FANCG FAS FBXO11 FBXW7 FCGR2B FCRL4 FEV FGFR1 FGFR2 FGFR3 FGFR4 FH FHIT FIP1L1 FLI1 FLT3 FNBP1 FOXA1 FOXL2 FOXO1 FOXO3 FOXO4 FOXP1 FSTL3 FUBP1 FUS GAS7 GATA1 GATA2 GATA3 GMPS GNA11 GNAQ GNAS GOLGA5 GOPC GPC3 GPHN GRIN2A H3-3A H3-3B H3C2 H4C9 HERPUD1 HEY1 HIP1 HLA-A HLF HMGA1 HMGA2 HNF1A HNRNPA2B1 HOOK3 HOXA11 HOXA13 HOXA9 HOXC11 HOXC13 HOXD11 HOXD13 HRAS HSP90AA1 HSP90AB1 IDH1 IDH2 IGK IGL IKBKB IKZF1 IL2 IL21R IL6ST IL7R IRF4 ITK JAK1 JAK2 JAK3 JAZF1 JUN KAT6A KAT6B KCNJ5 KDM5A KDM5C KDM6A KDR KDSR KIAA1549 KIF5B KIT KLF4 KLF6 KLK2 KMT2A KMT2C KMT2D KNL1 KRAS KTN1 LASP1 LCK LCP1 LHFPL6 LIFR LMNA LMO1 LMO2 LPP LRIG3 LSM14A LYL1 MAF MAFB MALT1 MAML2 MAP2K1 MAP2K2 MAP2K4 MAP3K1 MAP3K13 MAX MDM2 MDM4 MECOM MED12 MEN1 MET MITF MLF1 MLH1 MLLT1 MLLT10 MLLT11 MLLT3 MLLT6 MN1 MNX1 MPL MRTFA MSH2 MSH6 MSI2 MSN MTCP1 MUC1 MUTYH MYB MYC MYCL MYCN MYD88 MYH11 MYH9 MYO5A MYOD1 NAB2 NACA NCOA1 NCOA2 NCOA4 NCOR1 NDRG1 NF1 NF2 NFATC2 NFE2L2 NFIB NFKB2 NFKBIE NIN NKX2-1 NONO NOTCH1 NOTCH2 NPM1 NR4A3 NRAS NRG1 NSD1 NSD2 NSD3 NT5C2 NTRK1 NTRK3 NUMA1 NUP214 NUP98 NUTM1 NUTM2A NUTM2B OLIG2 OMD P2RY8 PAFAH1B2 PALB2 PATZ1 PAX3 PAX5 PAX7 PAX8 PBRM1 PBX1 PCM1 PCSK7 PDCD1LG2 PDE4DIP PDGFB PDGFRA PDGFRB PER1 PHF6 PHOX2B PICALM PIK3CA PIK3R1 PIM1 PLAG1 PLCG1 PML PMS1 PMS2 POLE POT1 POU2AF1 POU5F1 PPARG PPFIBP1 PPP2R1A PPP6C PRCC PRDM1 PRDM16 PRF1 PRKAR1A PRRX1 PSIP1 PTCH1 PTEN PTPN11 PTPRB PTPRC PTPRK PWWP2A RABEP1 RAC1 RAD21 RAD51B RAF1 RALGDS RANBP17 RANBP2 RAP1GDS1 RARA RB1 RBM15 RECQL4 REL RET RHOA RHOH RMI2 RNF213 RNF43 ROS1 RPL10 RPL22 RPL5 RPN1 RSPO2 RSPO3 RUNX1 RUNX1T1 SBDS SDC4 SDHAF2 SDHB SDHC SDHD SEPTIN5 SEPTIN6 SET SETBP1 SETD2 SF3B1 SFPQ SH2B3 SH3GL1 SHTN1 SLC34A2 SLC45A3 SMAD4 SMARCA4 SMARCB1 SMARCD1 SMARCE1 SMO SND1 SNX29 SOCS1 SOX2 SPECC1 SPEN SPOP SRGAP3 SRSF2 SRSF3 SS18 SS18L1 SSX1 SSX2 SSX4 STAG2 STAT3 STAT5B STAT6 STK11 STRN SUFU SUZ12 SYK TAF15 TAL1 TAL2 TBL1XR1 TBX3 TCEA1 TCF12 TCF3 TCF7L2 TCL1A TENT5C TERT TET1 TET2 TFE3 TFEB TFG TFPT TFRC THRAP3 TLX1 TLX3 TMPRSS2 TNFAIP3 TNFRSF14 TNFRSF17 TOP1 TP53 TPM3 TPM4 TPR TRA TRAF7 TRB TRD TRIM24 TRIM27 TRIM33 TRIP11 TRRAP TSC1 TSC2 TSHR TTL U2AF1 UBR5 USP6 VHL VTI1A WAS WDCP WIF1 WRN WT1 WWTR1 XPA XPC XPO1 YWHAE ZBTB16 ZCCHC8 ZMYM2 ZNF331 ZNF384 ZNF521 ZRSR2

Column: 12014_2018_9180_MOESM2_ESM.xlsx-Futreal_Cancer_Gene_Census-All_Futreal_Stratton_Sanger_Cancer_Genes
Genes (550): ABI1 ABL1 ABL2 ACKR3 ACSL3 ACSL6 ACVR1 AFDN AFF1 AFF3 AKAP9 AKT1 AKT2 ALDH2 ALK AMER1 APC ARHGAP26 ARHGEF12 ARID1A ARID1B ARID2 ARNT ASPSCR1 ASXL1 ATF1 ATIC ATM ATP1A1 ATP2B3 ATR ATRX AXIN1 AXIN2 BAP1 BCL10 BCL11A BCL11B BCL2 BCL3 BCL6 BCL7A BCL9 BCOR BCR BIRC3 BLM BMPR1A BRAF BRCA1 BRCA2 BRD3 BRD4 BRIP1 BTG1 BUB1B CACNA1D CALR CAMTA1 CANT1 CARD11 CARS1 CASP8 CBFA2T3 CBFB CBL CBLB CBLC CCDC6 CCNB1IP1 CCND1 CCND2 CCND3 CCNE1 CD274 CD74 CD79A CD79B CDC73 CDH1 CDH11 CDK12 CDK4 CDK6 CDKN1B CDKN2A CDKN2C CDX2 CEBPA CEP43 CEP89 CHCHD7 CHEK2 CHIC2 CHN1 CIC CIITA CLIP1 CLP1 CLTC CLTCL1 CNBP CNOT3 COL1A1 COL2A1 COX6C CREB1 CREB3L1 CREB3L2 CREBBP CRLF2 CRTC1 CRTC3 CSF3R CTNNB1 CUX1 CYLD DAXX DCTN1 DDB2 DDIT3 DDX10 DDX5 DDX6 DEK DICER1 DNM2 DNMT3A DUX4 EBF1 ECT2L EGFR EIF3E EIF4A2 ELF4 ELK4 ELL ELN EML4 EP300 EPS15 ERBB2 ERC1 ERCC2 ERCC3 ERCC4 ERCC5 ERG ETNK1 ETV1 ETV4 ETV5 ETV6 EWSR1 EXT1 EXT2 EZH2 EZR FAM131B FANCA FANCC FANCD2 FANCE FANCF FANCG FAS FBXO11 FBXW7 FCGR2B FCRL4 FEV FGFR1 FGFR2 FGFR3 FGFR4 FH FHIT FIP1L1 FLI1 FLT3 FNBP1 FOXA1 FOXL2 FOXO1 FOXO3 FOXO4 FOXP1 FSTL3 FUBP1 FUS GAS7 GATA1 GATA2 GATA3 GMPS GNA11 GNAQ GNAS GOLGA5 GOPC GPC3 GPHN GRIN2A H3-3A H3-3B H3C2 H4C9 HERPUD1 HEY1 HIP1 HLA-A HLF HMGA1 HMGA2 HNF1A HNRNPA2B1 HOOK3 HOXA11 HOXA13 HOXA9 HOXC11 HOXC13 HOXD11 HOXD13 HRAS HSP90AA1 HSP90AB1 IDH1 IDH2 IGK IGL IKBKB IKZF1 IL2 IL21R IL6ST IL7R IRF4 ITK JAK1 JAK2 JAK3 JAZF1 JUN KAT6A KAT6B KCNJ5 KDM5A KDM5C KDM6A KDR KDSR KIAA1549 KIF5B KIT KLF4 KLF6 KLK2 KMT2A KMT2C KMT2D KNL1 KRAS KTN1 LASP1 LCK LCP1 LHFPL6 LIFR LMNA LMO1 LMO2 LPP LRIG3 LSM14A LYL1 MAF MAFB MALT1 MAML2 MAP2K1 MAP2K2 MAP2K4 MAP3K1 MAP3K13 MAX MDM2 MDM4 MECOM MED12 MEN1 MET MITF MLF1 MLH1 MLLT1 MLLT10 MLLT11 MLLT3 MLLT6 MN1 MNX1 MPL MRTFA MSH2 MSH6 MSI2 MSN MTCP1 MUC1 MUTYH MYB MYC MYCL MYCN MYD88 MYH11 MYH9 MYO5A MYOD1 NAB2 NACA NCOA1 NCOA2 NCOA4 NCOR1 NDRG1 NF1 NF2 NFATC2 NFE2L2 NFIB NFKB2 NFKBIE NIN NKX2-1 NONO NOTCH1 NOTCH2 NPM1 NR4A3 NRAS NRG1 NSD1 NSD2 NSD3 NT5C2 NTRK1 NTRK3 NUMA1 NUP214 NUP98 NUTM1 NUTM2A NUTM2B OLIG2 OMD P2RY8 PAFAH1B2 PALB2 PATZ1 PAX3 PAX5 PAX7 PAX8 PBRM1 PBX1 PCM1 PCSK7 PDCD1LG2 PDE4DIP PDGFB PDGFRA PDGFRB PER1 PHF6 PHOX2B PICALM PIK3CA PIK3R1 PIM1 PLAG1 PLCG1 PML PMS1 PMS2 POLE POT1 POU2AF1 POU5F1 PPARG PPFIBP1 PPP2R1A PPP6C PRCC PRDM1 PRDM16 PRF1 PRKAR1A PRRX1 PSIP1 PTCH1 PTEN PTPN11 PTPRB PTPRC PTPRK PWWP2A RABEP1 RAC1 RAD21 RAD51B RAF1 RALGDS RANBP17 RANBP2 RAP1GDS1 RARA RB1 RBM15 RECQL4 REL RET RHOA RHOH RMI2 RNF213 RNF43 ROS1 RPL10 RPL22 RPL5 RPN1 RSPO2 RSPO3 RUNX1 RUNX1T1 SBDS SDC4 SDHAF2 SDHB SDHC SDHD SEPTIN5 SET SETBP1 SETD2 SF3B1 SFPQ SH2B3 SH3GL1 SHTN1 SLC34A2 SLC45A3 SMAD4 SMARCA4 SMARCB1 SMARCD1 SMARCE1 SMO SND1 SNX29 SOCS1 SOX2 SPECC1 SPEN SPOP SRGAP3 SRSF2 SRSF3 SS18 SS18L1 SSX1 SSX2 SSX4 STAG2 STAT3 STAT5B STAT6 STK11 STRN SUFU SUZ12 SYK TAF15 TAL1 TAL2 TBL1XR1 TBX3 TCEA1 TCF12 TCF3 TCF7L2 TCL1A TENT5C TERT TET1 TET2 TFE3 TFEB TFG TFPT TFRC THRAP3 TLX1 TLX3 TMPRSS2 TNFAIP3 TNFRSF14 TNFRSF17 TOP1 TP53 TPM3 TPM4 TPR TRA TRAF7 TRB TRD TRIM24 TRIM27 TRIM33 TRIP11 TRRAP TSC1 TSC2 TSHR TTL U2AF1 UBR5 USP6 VHL VTI1A WAS WDCP WIF1 WRN WT1 WWTR1 XPA XPC XPO1 YWHAE ZBTB16 ZCCHC8 ZMYM2 ZNF331 ZNF384 ZNF521 ZRSR2

Column: 12014_2018_9180_MOESM2_ESM.xlsx-Futreal_Cancer_Gene_Census-23Jun2015_HGNC_Symbol
Genes (560): ABI1 ABL1 ABL2 ACKR3 ACSL3 ACSL6 ACVR1 AFDN AFF1 AFF3 AFF4 AKAP9 AKT1 AKT2 ALDH2 ALK AMER1 APC ARHGAP26 ARHGEF12 ARID1A ARID1B ARID2 ARNT ASPSCR1 ASXL1 ATF1 ATIC ATM ATP1A1 ATP2B3 ATR ATRX AXIN1 AXIN2 BAP1 BCL10 BCL11A BCL11B BCL2 BCL3 BCL6 BCL7A BCL9 BCOR BCR BIRC3 BLM BMPR1A BRAF BRCA1 BRCA2 BRD3 BRD4 BRIP1 BTG1 BUB1B CACNA1D CALR CAMTA1 CANT1 CARD11 CARS1 CASP8 CBFA2T3 CBFB CBL CBLB CBLC CCDC6 CCNB1IP1 CCND1 CCND2 CCND3 CCNE1 CD274 CD74 CD79A CD79B CDC73 CDH1 CDH11 CDK12 CDK4 CDK6 CDKN1B CDKN2A CDKN2C CDX2 CEBPA CEP43 CEP89 CHCHD7 CHEK2 CHIC2 CHN1 CIC CIITA CLIP1 CLP1 CLTC CLTCL1 CNBP CNOT3 CNTRL COL1A1 COL2A1 COX6C CREB1 CREB3L1 CREB3L2 CREBBP CRLF2 CRTC1 CRTC3 CSF3R CTNNB1 CUX1 CYLD DAXX DCTN1 DDB2 DDIT3 DDX10 DDX5 DDX6 DEK DICER1 DNM2 DNMT3A DUX4 EBF1 ECT2L EGFR EIF3E EIF4A2 ELF4 ELK4 ELL ELN EML4 EP300 EPS15 ERBB2 ERC1 ERCC2 ERCC3 ERCC4 ERCC5 ERG ETNK1 ETV1 ETV4 ETV5 ETV6 EWSR1 EXT1 EXT2 EZH2 EZR FAM131B FANCA FANCC FANCD2 FANCE FANCF FANCG FAS FBXO11 FBXW7 FCGR2B FCRL4 FEV FGFR1 FGFR2 FGFR3 FGFR4 FH FHIT FIP1L1 FLCN FLI1 FLT3 FNBP1 FOXA1 FOXL2 FOXO1 FOXO3 FOXO4 FOXP1 FSTL3 FUBP1 FUS GAS7 GATA1 GATA2 GATA3 GMPS GNA11 GNAQ GNAS GOLGA5 GOPC GPC3 GPHN GRIN2A H3-3A H3-3B H3C2 H4C9 HERPUD1 HEY1 HIP1 HLA-A HLF HMGA1 HMGA2 HNF1A HNRNPA2B1 HOOK3 HOXA11 HOXA13 HOXA9 HOXC11 HOXC13 HOXD11 HOXD13 HRAS HSP90AA1 HSP90AB1 IDH1 IDH2 IGH IGK IGL IKBKB IKZF1 IL2 IL21R IL6ST IL7R IRF4 ITK JAK1 JAK2 JAK3 JAZF1 JUN KAT6A KAT6B KCNJ5 KDM5A KDM5C KDM6A KDR KDSR KIAA1549 KIF5B KIT KLF4 KLF6 KLK2 KMT2A KMT2C KMT2D KNL1 KRAS KTN1 LASP1 LCK LCP1 LHFPL6 LIFR LMNA LMO1 LMO2 LPP LRIG3 LSM14A LYL1 MAF MAFB MALT1 MAML2 MAP2K1 MAP2K2 MAP2K4 MAP3K1 MAP3K13 MAX MDM2 MDM4 MECOM MED12 MEN1 MET MITF MLF1 MLH1 MLLT1 MLLT10 MLLT11 MLLT3 MLLT6 MN1 MNX1 MPL MRTFA MSH2 MSH6 MSI2 MSN MTCP1 MUC1 MUTYH MYB MYC MYCL MYCN MYD88 MYH11 MYH9 MYO5A MYOD1 NAB2 NACA NBN NCKIPSD NCOA1 NCOA2 NCOA4 NCOR1 NDRG1 NF1 NF2 NFATC2 NFE2L2 NFIB NFKB2 NFKBIE NIN NKX2-1 NONO NOTCH1 NOTCH2 NPM1 NR4A3 NRAS NRG1 NSD1 NSD2 NSD3 NT5C2 NTRK1 NTRK3 NUMA1 NUP214 NUP98 NUTM1 NUTM2A NUTM2B OLIG2 OMD P2RY8 PAFAH1B2 PALB2 PATZ1 PAX3 PAX5 PAX7 PAX8 PBRM1 PBX1 PCM1 PCSK7 PDCD1LG2 PDE4DIP PDGFB PDGFRA PDGFRB PER1 PHF6 PHOX2B PICALM PIERCE2 PIK3CA PIK3R1 PIM1 PLAG1 PLCG1 PML PMS1 PMS2 POLE POT1 POU2AF1 POU5F1 PPARG PPFIBP1 PPP2R1A PPP6C PRCC PRDM1 PRDM16 PRF1 PRKAR1A PRRX1 PSIP1 PTCH1 PTEN PTPN11 PTPRB PTPRC PTPRK PWWP2A RABEP1 RAC1 RAD21 RAD51B RAF1 RALGDS RANBP17 RANBP2 RAP1GDS1 RARA RB1 RBM15 RECQL4 REL RET RHOA RHOH RMI2 RNF213 RNF43 ROS1 RPL10 RPL22 RPL5 RPN1 RSPO2 RSPO3 RUNX1 RUNX1T1 SBDS SDC4 SDHAF2 SDHB SDHC SDHD SEPTIN5 SEPTIN6 SEPTIN9 SET SETBP1 SETD2 SF3B1 SFPQ SH2B3 SH3GL1 SHTN1 SLC34A2 SLC45A3 SMAD4 SMARCA4 SMARCB1 SMARCD1 SMARCE1 SMO SND1 SNX29 SOCS1 SOX2 SPECC1 SPEN SPOP SRGAP3 SRSF2 SRSF3 SS18 SS18L1 SSX1 SSX2 SSX4 STAG2 STAT3 STAT5B STAT6 STIL STK11 STRN SUFU SUZ12 SYK TAF15 TAL1 TAL2 TBL1XR1 TBX3 TCEA1 TCF12 TCF3 TCF7L2 TCL1A TENT5C TERT TET1 TET2 TFE3 TFEB TFG TFPT TFRC THRAP3 TLX1 TLX3 TMPRSS2 TNFAIP3 TNFRSF14 TNFRSF17 TOP1 TP53 TPM3 TPM4 TPR TRA TRAF7 TRB TRD TRIM24 TRIM27 TRIM33 TRIP11 TRRAP TSC1 TSC2 TSHR TTL U2AF1 UBR5 USP6 VHL VTI1A WAS WDCP WIF1 WRN WT1 WWTR1 XPA XPC XPO1 YWHAE ZBTB16 ZCCHC8 ZMYM2 ZNF331 ZNF384 ZNF521 ZRSR2

Column: 12014_2018_9180_MOESM2_ESM.xlsx-Kandoth_Mutated_Cancer_genes-All_Kandoth_Mutated_Cancer_Genes
Genes (122): ACVR1B ACVR2A AJUBA AKT1 APC AR ARHGAP35 ARID1A ARID5B ASXL1 ATM ATR ATRX AXIN2 B4GALT3 BAP1 BRAF BRCA1 BRCA2 CBFB CCND1 CDH1 CDK12 CDKN1A CDKN1B CDKN2A CDKN2C CEBPA CHEK2 CTCF CTNNB1 DNMT3A EGFR EGR3 EIF4A2 ELF3 EP300 EPHA3 EPHB6 EPPK1 ERBB4 ERCC2 EZH2 FBXW7 FGFR2 FGFR3 FLT3 FOXA1 FOXA2 GATA3 H1-2 H2BC5 H3-5 HGF IDH1 IDH2 KDM5C KDM6A KEAP1 KIT KMT2C KRAS LIFR LRRK2 MAP2K4 MAP3K1 MAPK8IP1 MECOM MTOR NAV3 NCOR1 NF1 NFE2L2 NFE2L3 NOTCH1 NPM1 NRAS NSD1 PBRM1 PCBP1 PDGFRA PHF6 PIK3CA PIK3CG PIK3R1 POLQ PPP2R1A PRX PTEN PTPN11 RAD21 RB1 RPL22 RPL5 RUNX1 SETBP1 SETD2 SF3B1 SIN3A SMAD2 SMAD4 SMC1A SMC3 SOX17 SOX9 SPOP STAG2 STK11 TAF1 TBL1XR1 TBX3 TET2 TGFBR2 TLR4 TP53 TSHZ2 TSHZ3 U2AF1 USP9X VEZF1 VHL WT1

Column: 12014_2018_9180_MOESM2_ESM.xlsx-Kandoth_Mutated_Cancer_genes-23Jun2015_HGNC_Symbol
Genes (124): ACVR1B ACVR2A AJUBA AKT1 APC AR ARHGAP35 ARID1A ARID5B ASXL1 ATM ATR ATRX AXIN2 B4GALT3 BAP1 BRAF BRCA1 BRCA2 CBFB CCND1 CDH1 CDK12 CDKN1A CDKN1B CDKN2A CDKN2C CEBPA CHEK2 CTCF CTNNB1 DNMT3A EGFR EGR3 EIF4A2 ELF3 EP300 EPHA3 EPHB6 EPPK1 ERBB4 ERCC2 EZH2 FBXW7 FGFR2 FGFR3 FLT3 FOXA1 FOXA2 GATA3 H1-2 H2BC5 H3-5 HGF IDH1 IDH2 KDM5C KDM6A KEAP1 KIT KMT2B KMT2C KMT2D KRAS LIFR LRRK2 MAP2K4 MAP3K1 MAPK8IP1 MECOM MTOR NAV3 NCOR1 NF1 NFE2L2 NFE2L3 NOTCH1 NPM1 NRAS NSD1 PBRM1 PCBP1 PDGFRA PHF6 PIK3CA PIK3CG PIK3R1 POLQ PPP2R1A PRX PTEN PTPN11 RAD21 RB1 RPL22 RPL5 RUNX1 SETBP1 SETD2 SF3B1 SIN3A SMAD2 SMAD4 SMC1A SMC3 SOX17 SOX9 SPOP STAG2 STK11 TAF1 TBL1XR1 TBX3 TET2 TGFBR2 TLR4 TP53 TSHZ2 TSHZ3 U2AF1 USP9X VEZF1 VHL WT1

Column: 12014_2018_9180_MOESM2_ESM.xlsx-Lawrence_Mutated_Cancer_genes-All_Lawrence_Mutated_Cancer_Genes
Genes (258): ACO1 ACVR1B ACVR2B ADNP AJUBA AKT1 ALK ALKBH6 ALPK2 ANK3 APC APOL2 ARHGAP35 ARID1A ARID2 ARID5B ASXL1 ASXL2 ATM ATP5F1B AXIN2 AZGP1 B2M BABAM2 BAP1 BCLAF1 BCOR BHMT2 BRAF BRCA1 C3orf70 CAP2 CARD11 CASP8 CBFB CCDC120 CCDC6 CCND1 CD1D CD70 CD79B CDC27 CDH1 CDK12 CDK4 CDKN1A CDKN1B CDKN2A CEBPA CEP76 CHD4 CHD8 CIMIP2A CNBD1 CNKSR1 COL5A1 COL5A3 CREBBP CTCF CTNNB1 CUL4B CUX1 DDX3X DDX5 DIAPH1 DIS3 DNAH12 DNER DNMT3A EGFR EIF2S2 ELF3 ELOC EP300 EPHA2 ERBB2 ERBB3 ERCC2 EZH1 EZH2 EZR FAT1 FBXW7 FGFBP1 FGFR2 FGFR3 FLG FLT3 FOXA1 FOXQ1 FRMD7 GATA3 GNA13 GNB1 GNPTAB GOT1 GPS2 GUSB H1-4 H3C2 H4C5 HLA-A HLA-B HRAS HSP90AB1 IDH1 IDH2 IL7R ING1 INPPL1 INTS12 IPO7 IRF4 IRF6 ITGB7 ITPKB KDM5C KDM6A KEAP1 KEL KIT KLHL8 KMT2A KMT2C KRAS LCTL MAP2K1 MAP2K4 MAP3K1 MAP4K3 MBD1 MED12 MED23 MET MGA MICAL2 MORC4 MPO MTOR MUC17 MXRA5 MYB MYCN MYD88 MYOCD NBPF1 NCOR1 NF1 NFE2L2 NOTCH1 NPM1 NRAS NSD1 NTN4 NUP210L ODAM OMA1 OR4A16 OR52N1 OTUD7A PBRM1 PCBP1 PDAP1 PDCD2L PDSS2 PHF6 PIK3CA PIK3R1 PLCG2 POLE POU2AF1 POU2F2 PPM1D PPP2R1A PPP6C PRDM1 PTEN PTPN11 QKI RAB40A RAC1 RAD21 RASA1 RB1 RBM10 RHEB RHOA RIT1 RPL5 RPS15 RPS2 RSBN1L RUNX1 RXRA SACS SELP SEPTIN12 SERPINB13 SETD2 SETDB1 SF3B1 SGK1 SIRT4 SLC1A3 SLC26A3 SLC44A3 SLC4A5 SMAD2 SMAD4 SMARCA4 SMARCB1 SMC1A SMC3 SNX25 SOS1 SOX17 SPEN SPOP SRSF2 STAG2 STK11 STX2 TAP1 TBC1D12 TBL1XR1 TBX3 TCF7L2 TCP11L2 TDRD10 TENT4B TENT5C TET2 TGFBR2 TIMM17A TNF TNFRSF14 TP53 TP53BP1 TPX2 TRAF3 TRIM23 TSC1 TTLL9 TXNDC8 U2AF1 VHL WASF3 WHR1 WT1 XIRP2 XPO1 ZFHX3 ZNF180 ZNF471 ZNF483 ZNF620 ZNF750 ZRANB3

Column: 12014_2018_9180_MOESM2_ESM.xlsx-Lawrence_Mutated_Cancer_genes-23Jun2015_HGNC_Symbol
Genes (260): ACO1 ACVR1B ACVR2B ADNP AJUBA AKT1 ALK ALKBH6 ALPK2 ANK3 APC APOL2 ARHGAP35 ARID1A ARID2 ARID5B ASXL1 ASXL2 ATM ATP5F1B AXIN2 AZGP1 B2M BABAM2 BAP1 BCLAF1 BCOR BHMT2 BRAF BRCA1 C3orf70 CAP2 CARD11 CASP8 CBFB CCDC120 CCDC6 CCND1 CD1D CD70 CD79B CDC27 CDH1 CDK12 CDK4 CDKN1A CDKN1B CDKN2A CEBPA CEP76 CHD4 CHD8 CIMIP2A CNBD1 CNKSR1 COL5A1 COL5A3 CREBBP CTCF CTNNB1 CUL4B CUX1 DDX3X DDX5 DIAPH1 DIS3 DNAH12 DNER DNMT3A EGFR EIF2S2 ELF3 ELOC EP300 EPHA2 ERBB2 ERBB3 ERCC2 EZH1 EZH2 EZR FAT1 FBXW7 FGFBP1 FGFR2 FGFR3 FLG FLT3 FOXA1 FOXQ1 FRMD7 GATA3 GNA13 GNB1 GNPTAB GOT1 GPS2 GUSB H1-4 H3C2 H4C5 HLA-A HLA-B HRAS HSP90AB1 IDH1 IDH2 IL7R ING1 INPPL1 INTS12 IPO7 IRF4 IRF6 ITGB7 ITPKB KDM5C KDM6A KEAP1 KEL KIT KLHL8 KMT2A KMT2B KMT2C KMT2D KRAS LCTL MAP2K1 MAP2K4 MAP3K1 MAP4K3 MBD1 MED12 MED23 MET MGA MICAL2 MORC4 MPO MTOR MUC17 MXRA5 MYB MYCN MYD88 MYOCD NBPF1 NCOR1 NF1 NFE2L2 NOTCH1 NPM1 NRAS NSD1 NTN4 NUP210L ODAM OMA1 OR4A16 OR52N1 OTUD7A PBRM1 PCBP1 PDAP1 PDCD2L PDSS2 PHF6 PIK3CA PIK3R1 PLCG2 POLE POU2AF1 POU2F2 PPM1D PPP2R1A PPP6C PRDM1 PTEN PTPN11 QKI RAB40A RAC1 RAD21 RASA1 RB1 RBM10 RHEB RHOA RIT1 RPL5 RPS15 RPS2 RSBN1L RUNX1 RXRA SACS SELP SEPTIN12 SERPINB13 SETD2 SETDB1 SF3B1 SGK1 SIRT4 SLC1A3 SLC26A3 SLC44A3 SLC4A5 SMAD2 SMAD4 SMARCA4 SMARCB1 SMC1A SMC3 SNX25 SOS1 SOX17 SPEN SPOP SRSF2 STAG2 STK11 STX2 TAP1 TBC1D12 TBL1XR1 TBX3 TCF7L2 TCP11L2 TDRD10 TENT4B TENT5C TET2 TGFBR2 TIMM17A TNF TNFRSF14 TP53 TP53BP1 TPX2 TRAF3 TRIM23 TSC1 TTLL9 TXNDC8 U2AF1 VHL WASF3 WHR1 WT1 XIRP2 XPO1 ZFHX3 ZNF180 ZNF471 ZNF483 ZNF620 ZNF750 ZRANB3
